Paper: PMC13740527
Gene lists read by software from the paper's tables and supplementary files (Rummagene). Names were converted to human gene symbols, whatever the organism studied; row order is not kept.

Column: jgo-17-5-284-supplementary.pdf-2-Unnamed_0
Genes (17): EYS, TG, SPTA1, NEB, FLG, FAF1, DNAH8, RYR3, RP1, AJUBA, TNS3, MUC16, FSIP2, KMT2D, MAP3K12, CSMD1, SVEP1

Column: jgo-17-5-284-supplementary.pdf-3-Unnamed_0
Genes (8): CDC42EP5, TIPE1, DPP9, AQP12A, MYDGF, KIF1A, AQP12B, LAIR2

Column: jgo-17-5-284-supplementary.pdf-4-Table_S7_The_association_between_driver_gene_amplification_and_pCR
Genes (7): KEAP1, NPM1, KRAS, TNFAIP3, SEPTIN9, ELL, TP53
